Paper: PMC7642937
Gene lists read by software from the paper's tables and supplementary files (Rummagene). Names were converted to human gene symbols, whatever the organism studied; row order is not kept.

Column: 4159.nxml--Gene_number
Caption: of 8 protein-coding genes within the 287 kb-region in the reference genome (Figure 2C, **Table 3**)  Predicated genes in the LPP1 regionG1G2G3G4G5G6G7G8
Genes (6): BAG6, C6orf47, CLIC1, GPANK1, MSH5, PRB3
